Paper: PMC12857244
Gene lists read by software from the paper's tables and supplementary files (Rummagene). Names were converted to human gene symbols, whatever the organism studied; row order is not kept.

Column: v1.xml-Table_1-Target
Genes (10): MDM2, BRD4, BRD9, STAT3, BCL6, AR, STAT6, IRAK4, BTK, SMARCA2
